Source: Rummagene, which extracts columns of genes from supplementary tables. Genes are given as human symbols even where the study used another organism, and not in the table's order.

Genes (1667): IL18R1, BRCA2, GPR78, NUDT16, HBA2, IL33R, RGS16, NAIP, TTLL9, CDO1, MCM3, SPINK8, MPEG1, VNN1, GINS1, ID4, CENPF, NBPF26, KLHDC8A, SELENOP, SLC36A2, ARV1, KIF26A, CDK1, RNF182, FSBP, HBD, SACK1D, PDGFRL, KIF23, SEMA3A, APBB3, IZUMO1, DGKH, GSKIP, AMOTL2, CHAF1A, CACYBP, SLC18A1, FAM89A, NFKB2, ST6GALNAC1, EML1, TTYH2, CLEC14A, TICRR, CCR4, POU2F2, GLRX5, B3GLCT, CENPH, VIT, RAMP3, MAMDC2, GABRR2, LIFR, ATP6V0D2, ADAMTS17, ACHE, CROCC2, NFATC4, ZP1, TMEM150C, PLBD1, SLC25A21, CNTFR, TMEM52B, BICC1, ADAM33, ARL6IP6, TNFAIP6, MGAM, MNS1, PCSK2, CALR, ST3GAL6, XRCC2, EBF3, SLC2A4, MYO18B, AXL, DCDC1, HLA-DMA, RASAL2, PARP14, PIMREG, ARHGEF40, GRK3, TGFBR3, PTGES, CCL15, CNTNAP3B, ABCG2, TCHH, ARHGEF10L, TUBAL3, CLEC11A, AQP1, MMP25, UROD, FUT1, NGFR, SMTN, VRK1, SLC43A2, ANKRD18A, TSPAN13, TRIO, DNAJA1, CENPU, MOCS1, PRRX1, B3GNT7, ANKRD18B, SEC14L4, DNASE1L3, CASP5, CA8, TNXB, ME1, WDR76, RTKN2, PRC1, GZMA, COL4A1, BUB1B, SLC24A4, MAP1LC3A, LY6G6D, NCAPG2, SLC49A3, TTC27, NUSAP1, ADSS2, MGAM2, PPARG, SLC35F1, UBASH3B, DLL3, CYGB, SLC24A3, FGD6, PCNA, S100A9, JAML, BMF, HMGN5, KCNE5, CLMP, IL4, SERTAD4, NAV2, UBE2S, ELANE, SLC22A3, MYL4, CDC25C, CRISP2, SLC28A3, FOLR3, ALDH1A2, CD69, P2RX7, ESRRG, UGP2, LSM5, PYGL, SLC34A1, HMGB3, GTSE1, KCNC3, LAYN, CCNA2, RFC5, FERMT2, OAT, ELF5, USP2, BCL6B, ZNF385A, SYNDIG1, AGAP1, PGM2, TRPV6, BTNL3, FLT1, B4GALNT3, ARHGEF15, TIMD4, CCN4, TONSL, AP3S1, KCNA5, MCU, TRHDE, EMP2, MYO1B, SHISA7, YAP1, FHL2, SHMT1, BPI, TGM5, KCNH3, NECTIN1, PRSS50, SLC1A1, MRPL51, CLC, TAGLN, LGMN, EGFLAM, OR56B1, ARHGAP23, DEFB1, DSTN, APOL4, IGLL1, U2AF1L4, DNAAF3, CPNE3, RRAGD, ZWILCH, DGKI, ADCY6, SGO2, CA1, CCDC68, CX3CR1, MYRIP, TTLL10, MKI67, LDHA, RASIP1, STAR, MCM6, CDC25A, MFRP, SP7, CA3, CCNB1, CD86, PTX3, POLE2, CLEC4F, COL17A1, LYVE1, TRIM22, DEFA5, CHEK1, PMCH, TLR6, TGFB1I1, CPNE2, LRRC71, VEGFC, NUAK1, LRIG1, PPIL1, WIF1, EME1, INSYN1, IQGAP3, FAM111B, RSPO3, OGFR, CTSE, KCNJ5, CCN1, AFF2, SRCIN1, IRS2, ADAM12, STAT2, KLF5, YES1, NPPC, SPDL1, ADGRL3, SLC22A23, ANK1, PRR11, GALNT14, SIDT2, STUM, KNL1, CAMKV, PBK, FSIP1, SOX9, BRCA1, FAM174A, KIF18A, LILRB1, CYSTM1, NXF3, FLRT2, AFAP1L1, SPON1, RNASE1, TMEM37, PAPPA, FAM107B, SRP9, DNAH11, IFI44L, OLFML2A, GPIHBP1, CENPN, RACGAP1, CDKN1C, SHANK2, SERBP1, NR2F2, DNAJB13, GPX8, FGD2, TMTC2, TMEM26, FMNL1, CADPS2, AGFG2, GPX3, TMEM176A, C1S, TUSC1, TTC39A, NEBL, CLCN6, KIR3DL2, NACC2, KPNA2, PRSS35, OR10Z1, GAL, INHBA, PPEF1, NRXN3, DAPK2, CFAP46, NAGK, HTR7, FMO3, SPATA9, GPI, CEACAM21, TCF7L2, CD163L1, GYG1, SRGN, SMIM10, SKA3, MICALL2, CIP2A, SEZ6L, SPARCL1, CDC20, GLCE, CDCA8, EMILIN2, RAB3B, GCSAM, SKA2, DUSP19, TK1, MMP8, TSPAN7, KIF17, MAPK15, SPATS2L, PELO, GMNN, PODN, GCH1, IRF9, ANLN, UTF1, GPD2, ITGAX, RTL5, FAT1, DIPK2B, TWIST2, H2AZ1, AURKB, NET1, BFSP1, ZNF367, NKAIN3, RET, GAA, TTC21A, STBD1, GJB6, COL5A2, CDC45, TMEM108, ANXA3, P3H2, RASSF4, SLC46A2, SMC4, CACNA2D1, VCAM1, EPHB1, GALNT15, TEP1, PLK1, PLD2, SCART1, FBXL7, EMILIN1, ADGRG3, MBOAT2, PGRMC2, PIF1, BLVRB, BMPER, PDGFA, PTN, TMEM100, SLC7A7, PRRG3, GYPB, S100A16, ADGRF5, GPR160, SIGLEC8, PLEKHH2, ADAMTS9, SELENBP1, EMCN, SLC7A5, WDHD1, CSF1R, MGST1, HSPD1, FBXO5, PCOLCE2, BIRC5, RAB42, RUMY2, VBP1, ASF1B, TNFRSF10B, RRM2, CTSG, LMNB2, ANTXR1, EXOC3L4, POLA1, MELK, C10orf67, TFF3, CETN3, GJA5, TICAM2, MANSC1, FOXM1, AGTR1, CYP4F3, RFC3, OR2AG1, LRG1, POLA2, ERI1, RAG1, IQSEC1, CCNE1, SNX7, TIMP4, BMP2, KDR, DHX58, DUSP6, LIPM, CENPQ, GBP1, ATP5IF1, BCAM, ECT2, DAAM1, SPI1, ANGPTL4, SIRAL2, GAD1, MNX1, ARHGEF37, SEMA6D, CXCL1, ARG1, DNASE2, SLCO4C1, PPP1R27, SPA17, ITPKA, RHCE, DCLK1, PLEK, SLC6A1, KAZN, FCAR, TSPAN15, DNAH10, NEIL3, LYPD2, RCHY1, MCM8, LCN6, KIAA1217, GHR, RARRES2, ADH1B, SLC2A14, DNTT, CHSY1, ADAMTS3, RASAL1, CYP4F22, ABHD17C, RBP4, CHAF1B, KCNT2, GAR1, CFAP99, RNASE3, RPS6KA2, ARFGEF3, RLIG1, TYMS, IL1R1, FNDC1, CD300H, RECQL4, ANP32E, SEMA6B, AOAH, GSTM3, CSGALNACT1, CREB5, TTK, SH3BP2, NKG7, IRGQ, SLC30A3, TFDP1, UBE2C, CXCL3, COL23A1, SRPK1, BMP3, SPINT1, FUNDC1, SYN2, GINS4, C1QTNF5, DHCR7, PSRC1, ADGRL2, DLGAP5, SLC22A16, OLFML3, HJURP, PLXNB3, KAZALD1, SLC4A8, HORMAD1, ADARB2, OVOL1, ENPEP, CEBPE, GABRE, CASS4, TBC1D12, CMTM2, MCM4, PDE4D, PDGFB, HBB, ORC1, CHI3L1, KNSTRN, ATAD5, CR1L, FAM174B, PRG2, TGM3, DLL4, LILRB5, FKBP9, THBS4, CCDC150, GADD45G, SNAI2, DPEP2, ADAMTS2, TUBA1B, CCL23, PRELP, DYSF, LHFPL5, VANGL1, SFRP1, CCN2, COL16A1, CXCR1, ETV5, GZMK, SFXN1, CIROP, SRPX2, ZAR1, IQSEC2, MCEMP1, IRF5, NUCKS1, CDKN2C, HMGB2, LPO, RPIA, PXDC1, EPCAM, UNC93B1, HYAL3, KIR2DS4, FBXO43, PRDX2, KIF4B, CENPM, TRIM46, CD1D, PTPN6, NR2F1, TPD52L1, E2F8, CACNA2D4, NPR1, C1QTNF1, TMEM176B, SUZ12, NEK2, TLCD4, HELLS, CD177, E2F1, FBXO45, COL8A1, MARVELD2, ROPN1L, HSPA2, DIO2, NOSTRIN, ANKRD30B, LAMB1, KANK2, CLDN3, ENTREP1, PROKR2, DGKG, PTPRG, PTPRZ1, CXCL6, HBZ, VWF, ADGRE1, PDGFRB, ENPP4, PRDM5, SLC25A48, FKBP10, PGPEP1, TMEM132C, ZCWPW1, GJA1, CST7, ERRFI1, MDFI, RPL39L, B4GALNT1, CDT1, JCAD, ADGRL4, CHST3, SLC6A9, EPB41L4B, SLC8A1, LIN9, RAD54B, DDAH1, BEST3, CPNE7, RMI2, CHRNA2, SPAG4, SLC2A6, S100A12, GLDN, ABCC9, USP1, DPYSL3, GPNMB, DUSP26, ABCA8, MARK1, SPMIP7, SPTB, ULK2, MMRN1, ZNF850, PLIN5, PMP2, PLK4, RYR2, IL33, PCMT1, TRPS1, PKMYT1, FAM13C, MMRN2, ZNF683, ALAS2, MAP3K1, OAS1, BGLAP, LIMD2, FHDC1, GCLM, HBM, EPOR, INCENP, GPR4, POGLUT3, GYS1, RAD51AP1, CCNE2, GPR35, CES4A, TRIM10, LRRTM4, NBPF19, RELT, ZNF695, MAP3K7CL, FANCB, GCNT4, SLC7A8, HMBS, RNASEH2A, PTGDR, STEAP3, MYOF, CLIC3, HNRNPLL, HTRA3, SIX2, ATP2C1, PKDCC, MMP15, TLN2, PHACTR3, FEZ1, MAD2L1, PLD1, PMP22, GBP2, PCDH18, GZMH, RGCC, ARHGAP19, DTYMK, CENPW, TNC, SSH2, PARPBP, ADAMTSL4, PKP2, CPLX1, INSC, BCAR1, THSD7B, FCGR2C, A4GALT, POC1A, ESCO2, DAAM2, KREMEN1, ADAMTSL3, MATN3, PLVAP, AHNAK, C14orf180, RAB3C, CITED2, B4GALT5, NUCB2, KIAA1671, COL4A5, NDST3, INCA1, RBMS3, ASIC4, OTOA, SULF1, SH2D4B, SLC44A4, MMP27, IL15, ORM1, APOE, PLAT, LILRB2, TSKU, FAM47E-STBD1, CLEC5A, CKAP5, FZD4, RETN, SECTM1, RAB19, FABP3, GRHL1, RIMS3, PKLR, RUFY4, PDE3A, SLC1A3, CPN2, LRRC4, F2RL3, NFIB, WARS1, COL1A1, CUX2, DEPDC1B, TACC2, CENPA, SLC16A9, FBLN5, SLC25A15, P2RY14, LRP1, ANKLE1, MKX, LTBP2, PCLAF, SLC7A3, COL22A1, KIF14, PPARGC1B, GADD45A, UNG, DNAJA4, CENPL, SPC25, DEFA4, RUSC2, TCN1, CHRDL1, BGN, GNA14, PLXNB2, TRARG1, APOA2, MCAM, IGFBP5, CCBE1, SNN, CSRNP3, C9orf72, NMU, NEURL1, C4orf46, ECM1, NTRK2, MPC2, SPC24, QPCT, TMX1, FZD5, WDR62, BASP1, TCEAL9, LCTL, PIGK, CDH23, CKAP2L, SHISA2, ITIH1, SPRYD7, TRIP13, ARHGAP10, RHAG, BLM, EXO1, TCF19, PRICKLE2, KRT23, SLC16A1, HS3ST3B1, RSPO1, HASPIN, CEACAM8, TESC, NCAM2, LMCD1, RUFY3, DLG3, NCAPH, ANOS1, SPATA31C1, CLEC4C, ACSM5, SH2B2, TRAIP, CCL18, RAB11FIP5, NKD2, NRP1, TNFSF11, CLCN4, MS4A14, KRT13, NPY, PTGR1, SCARA5, C10orf105, GABBR1, AURKA, RBP1, UPB1, C7, AKAP12, CENPI, RHBDL3, EGFR, ACTN1, SIN3B, YBX2, COL4A2, RIBC2, SCT, DLC1, GJA4, CALD1, NLRP1, GINS3, C11orf96, APOB, ADD2, LRP11, FLT4, FABP4, ESRP1, TEDC2, TIMELESS, HLA-DMB, SERPINB10, NTNG2, PRSS23, RAD51, HBG1, CCDC15, SPATA6, CDC7, CHIT1, PGF, NR4A2, S100A8, NFIA, NCS1, MEFV, HHIP, SGO1, KIFC1, MPO, ERCC6L, SHC2, NRROS, FGF14, IGFBP3, CP, CENPS, NLRX1, ALDH1A3, PLCH1, CPPED1, ALKAL2, OR7A5, CRISP3, ALOX15, ECM2, TRIM59, THSD8, KIF20B, TMEM47, GYS2, DAGLA, CDA, CCDC158, IFIT1B, MLNR, FGF12, LDB2, COL14A1, TRABD2B, MYCL, AKTIP, PLEK2, SLC7A2, ESPL1, KBTBD6, CD24, ITGA2, CPE, RAB38, PPIC, TNFAIP2, GSN, KIF4A, HS3ST5, CEACAM1, C3orf52, LRRC10B, CD244, SPSB1, KALRN, SMC2, DNMT3L, NAAA, THY1, FGF13, CA4, H2AX, OLR1, EPX, THBS3, SLC67A1, AOC1, HSP90AA1, KITLG, FNDC4, PLPPR3, EFS, CILP2, AZU1, DCAF12, SRL, ATAD2, CKAP4, RPGRIP1, CCDC125, CLMN, RUMY4, SAT2, NOS1AP, HDGF, SLC29A1, TXN, NFASC, E2F7, ESPN, OR6K3, FZD9, EPB42, CTPS1, UBXN10, IL17RE, IGFBP2, GPR176, KIF18B, LHFPL6, LCE5A, LIN7A, CCDC34, MRO, MYOM1, GGT5, ACKR5, UNC119, PNMA5, RGS1, CKS1B, PDLIM7, RHD, CENPE, MYORG, DTL, CDCA7L, HSPE1, CLTCL1, SIGLEC10, TMEM38A, SULT1C2, MIER2, FBLN1, TYRO3, CDK4, CDH15, ZNF423, PDZRN3, CITED4, DCLRE1A, DSN1, HES5, MACIR, CD200R1, CCNF, CHST1, UGT3A2, BCL2L15, TPX2, MIS18A, SLC10A4, C9orf40, APOD, FEN1, OBP2A, F8, SUCNR1, NCAPD2, CDCA3, ATP1B2, M1AP, PECR, S100P, GCA, STARD13, RFC4, MTFR2, RPF2, HROB, RUMY3, CD59, PRTN3, PAQR5, ANKRD34B, MXRA5, MCM10, OLFM3, THBS1, CD300LD, TBC1D8, FBXO41, C20orf203, A2M, MX2, PPP1R2C, CLCA2, DIAPH3, PPP2R2C, SERPINB2, GINS2, HACD3, IGSF11, CLSPN, YPEL2, RNASE2, CCDC200, EPDR1, IFI30, SLIT3, CHL1, COL6A3, CYP4F12, ADGRE2, NDC80, RELN, HSPA1A, DMXL2, EYA1, CEACAM3, MTCL2, HIRIP3, OMD, PLS1, COL21A1, IGF2, BRIP1, CCPG1, CLEC4D, ARPP21, SLC35D3, SPSB4, ASPA, AREG, PRUNE2, KNDC1, CIITA, TNFRSF8, SLC2A3, CDCA2, ASPM, OR6N1, TUBA1C, CKS2, RCL1, EXOC3L2, SYTL4, OLFM4, UNC5C, TERT, MRPL18, ITPRIPL2, FOXRED2, ITGBL1, OLIG1, RND3, LTBP1, LOC102724971, CD300E, RBPMS2, AHSP, KIRREL1, PYGO1, YEATS4, SPAG5, CDK2, VLDLR, FAR2, FANCI, CD1B, SCIMP, CD5L, CLEC7A, CENPO, STOM, MYO1G, SNX33, COLEC12, DOK6, ISOC1, NRXN1, HSPB1, GXYLT2, TNS2, RRM1, HSPA8, SLC4A1, LPL, C16orf95, PTPRS, ARHGEF11, PARVA, BUB1B-PAK6, CXCL12, CDKN3, ZNF492, APMAP, GYPA, TSPO2, IL1A, ABCB10, TROAP, PUS7, NUF2, ANTXRL, CFI, TSPAN5, ITGAD, ITIH5, RHOJ, LCA5, ACSL6, RBL1, BOLA3, DPF1, MAP7D2, SLC7A1, DEPDC1, MND1, POLQ, GBE1, MORC1, RGL3, GDF1, CASP1, SULT4A1, NFKBIE, FABP5, CDON, GALNT17, NR5A2, ZWINT, PLPP4, MMP9, UHRF1, CMAS, ATP2C2, KIF20A, CAMK1D, PAX9, LUM, FAM178B, CSF1, MSRA, ANGPTL2, CEACAM6, APOC1, HMMR, SLC26A1, GP5, DHFR, OR10A2, MSRB1, OIP5, HEMGN, RAD54L, EEF1E1, EPHA2, SERPINE1, SAXO6, COL3A1, DSCC1, ZNF532, DOC2B, CLEC4G, RFXAP, SLC16A10, TF, RFESD, DENND2C, TNFRSF1B, SLC18A2, DNM3, NOTCH2, KBTBD12, ABI3, GSR, FHIP1A, CD40LG, CRH, STMN1, CDCA4, EFNB2, PTTG1, TEAD1, MYD88, SLC44A3, SNRPD1, SOX6, CALHM2, CCL14, NGEF, FN3K, VGLL3, ITGB1BP1, OR6N2, GP1BA, PCDH17, CEP55, PKP4, PRRT4, NOD2, HTRA4, H2BC9, ANO10, MCF2L, LAMA4, IL18RAP, LFNG, FST, NUPR1, NNMT, SLBP, SELP, STRIP2, TLR2, CD300LG, ORM2, CRX, ALOX5AP, SLC27A1, C1orf226, NDFIP2, OAS3, ARHGAP31, HS3ST2, VAT1L, RAB39A, DCN, GRPR, APLNR, NAV3, INKA2, KLF1, NCAPG, LILRA1, LPIN3, SSX2IP, ARHGAP11A, CCL8, KDELR3, CCND1, ISLR, HLA-DQA2, HLX, KIF11, DEFA3, POU4F1, EPAS1, SASS6, PLIN4, SEC14L3, HPDL, ZNF469, CENPK, PTK6, PRIM1, WWTR1, ART4, DPT, GPR20, GFI1, ATP13A4, ERI2, OR9A4, ABCA13, SKA1, SPRY1, CYRIA, SLC11A1, KIF2C, HSD17B12, CPZ, NTN4, SLCO2B1, SCO2, PRG3, SERPINA1, KEL, E2F2, CCDC152, ORC6, CDH1, HSPA1B, VPREB1, RAB3IL1, MYO6, RAMP2, BMX, SLC38A5, PAQR9, IGSF21, ZNF555, RPL3L, DZIP1L, CSF2RB, SMARCD3, LNPK, FBLIM1, WFDC1, APBB2, BUB1, DHRS13, KCNE4, ADGRD1, KBTBD7, GNG12, CD300C, IBSP, PHGDH, METAP2, SPP1, CCNB2, SUSD3, NEO1, RAB27A, SYNE1, SELE, MYBL2, SVEP1, PHLDB2, SDHAF3, LBP, BDNF, TNFRSF19, C16orf90, PLXNA4, REC8, SEMA3F, P4HA2, C2CD4B, RCVRN, RFLNB, EDNRB, TNFRSF12A, HNRNPAB, WDR49, CD276, SPTA1, CAMP, BMP5, TEAD4, MCM2, MZT1, ITPRIPL1, OPALIN, LTF, ACSS3, NRP2, HP, RAI14, FECH, TMEM106C, EMB, IGFBP4, COL2A1, LILRB3, CDC6, CDH5, TNFRSF10C, SHCBP1, SLC26A8, ACKR1, PGM1, SRPX, SULF2, ESM1, DNA2, ARL6IP1, UGCG, CDH11, AKR1C1, KIF15, PRPH, CDHR1, SAPCD2, CIT, BTNL8, DDR2, GPR152, AOC3, MAF, TUBB, XYLT2, ZFHX3, CIMAP1B, SPATC1, TYMP, LENG8, AIFM3, FGFR1, ARHGAP27, TRPC6, UBE2T, FGFR3, MDGA1, STIL, SLC17A3, CARNMT1, REEP1, SLPI, GLB1L2, DHRS9, CCNA1, GATA1, OCSTAMP, AIRE, NAP1L5, SMOC1, LBR, ITGA6, STOX2, HBA1, KIF24, ASAP2, TMEM92, LRRC25, TJP1, TUBG1, CREM, TTLL6, AGPAT4, FMOD, MX1, HSPA4L, TFRC, CPOX, RAB27B, MS4A3, LIMA1, CORO2A, KCNH2, FMO2, SLC6A8, IFNG, POLD1, GPR84, FAM151B, NR4A3, HPRT1, SIGLEC9, TARM1, DENND2B, HSPA5, MAOB, CXADR, HTR2A, LYNX1-SLURP2, CHAC2, PCSK9, RAG2, IRAG1, DAW1, FKBPL, DCLRE1B, ANKRD22, COL1A2, CARD10, FOXC1, SMIM1, TEKT2, MRC1, GPBAR1, VENTX, NDC1, TACSTD2, FRZB, CRACDL, CDCA5, LCN2, KCNQ4, ZNRF3, RMI1, STAB2, PTGER3, TRPM6, IGSF3, SLC25A10, GGH, NXPE4, GABRA2, PSMB5, RFWD3, HSPH1, GYPC, SDC2, SRPK3, PLPP3, RPA3, SFTPD, CYP46A1, GFRA1, RASA4B, TLR8, PGLYRP1, PADI4, LRRC15, SAMD14, NME1, MOSPD1, CYTH4, RSPO2, AMPD3, ATP8A1, WNT11, KCNK1, TOP2A, EMILIN3, TMEM54, LMNB1, MAP3K3, CLSTN2, PILRA, CLEC4M, ZFPM2, TM4SF18
Column: 41598_2021_95224_MOESM2_ESM.xlsx-DEGs-Probe
Caption: human samples in total (3 healthy BM, 7 healthy PB, 6 SLE PB and **1**)  Supplementary Table 1

Genes (1651): PNMA5, H2BC9, TMEM26, COL5A2, GPX3, SLC2A6, CPN2, BCAR1, BMPER, PGM2, ADAM33, TLR8, IGFBP2, CENPN, UBASH3B, COL3A1, ZNF683, GAR1, CLTCL1, NR2F2, ANKRD22, SLC35D3, CRISP3, SGO1, C2CD4B, TUBAL3, WDR62, TIMD4, HELLS, TTLL9, BMP3, NOD2, METAP2, H2AZ1, CD163L1, LILRB2, B3GLCT, GYPA, FLT4, FOXM1, KIF20B, TCF19, UHRF1, ABCB10, ITPRIPL1, MCM10, BUB1, PCSK2, RHOJ, MYO1B, SLC67A1, CKAP2L, FNDC1, SULF1, KIF4A, TNFRSF10B, APOD, SERPINE1, MYOM1, SELENBP1, LRRC25, EMILIN1, AQP1, CDK2, SRPX, NFIA, KBTBD12, KCNC3, SERPINA1, CDT1, PPIL1, OR9A4, ARG1, CA3, CDC20, SLC44A3, SULF2, DCN, GALNT14, FGF13, ACSS3, RAD54L, KCNE5, CDHR1, RELT, TRPC6, WIF1, ARL6IP6, HSPA5, RASSF4, ESRP1, ITGA2, MS4A14, CPE, EMILIN3, CXCL12, S100A12, LRP1, SYNE1, MMP9, CEACAM8, VANGL1, NDC1, IL18R1, PADI4, ADSS2, F8, KALRN, SCART1, ITPRIPL2, CCDC15, TRIM59, CXCR1, NRP1, CREB5, CDC6, MND1, RUSC2, FBXO41, NEIL3, CHEK1, CACYBP, P2RY14, GPBAR1, DGKG, MRPL18, S100A8, RET, GCNT4, RMI2, OAT, HNRNPLL, CLSTN2, CITED2, AIFM3, DOC2B, MACIR, ACSL6, WARS1, NPR1, HSD17B12, DSTN, ZNF423, OLFM4, CAMK1D, SLC7A3, CARNMT1, FAM174B, ECT2, ADD2, ADCY6, ESRRG, GPNMB, CRISP2, SLC26A8, KNL1, CEACAM21, RGS16, NTN4, SAT2, LBP, HTR2A, YES1, NAAA, SLC36A2, TMX1, ESPN, NFATC4, FHIP1A, UNC119, SFRP1, CILP2, UNC5C, GINS3, CALD1, SHCBP1, CKS2, RFXAP, IGSF11, SMC2, TFRC, NRXN3, CCND1, SMIM1, GALNT15, SCO2, SLC26A1, TMEM150C, DIO2, JAML, MGAM2, CLEC14A, SHMT1, MRC1, STUM, PPARGC1B, PAX9, CXCL6, BTNL8, FSIP1, VCAM1, PYGO1, TEKT2, PTK6, LHFPL6, PLBD1, STIL, DAPK2, DNAJA4, ANTXR1, ALKAL2, CADPS2, MPO, LIMD2, KANK2, KIF18A, TNFRSF1B, NCAM2, SELP, ERRFI1, CCN1, PRPH, DCLK1, SEMA6B, DPT, MYO18B, ACHE, APBB2, RMI1, RAG2, DPEP2, UBXN10, SMC4, PLXNB2, ARHGEF40, KIF20A, HPRT1, TSPAN15, RTL5, MAP3K3, OBP2A, GINS1, CDCA8, GSN, RIBC2, PGM1, CHAF1A, CYGB, CENPL, RARRES2, RAB19, MX2, HSPD1, DEFB1, OLFML3, RBMS3, RSPO2, IQSEC2, ARPP21, KCNH3, CDK1, NR5A2, MDFI, PKDCC, NDC80, OR6N2, HLX, AP3S1, DLG3, LPO, SLC7A5, ADAMTS3, RFC5, CPNE7, ATP6V0D2, VPREB1, PCLAF, STARD13, RAB42, FUT1, ANTXRL, LCTL, CSGALNACT1, EPAS1, SP7, CCBE1, RCHY1, ITGAD, CCL18, SPRY1, SRPX2, RETN, ARFGEF3, RSPO3, CLSPN, CD69, CDA, TCF7L2, MTCL2, UBE2S, FGF12, MMP8, FMNL1, CLEC5A, SNAI2, LRIG1, KCNH2, STAR, PHGDH, DCLRE1A, EXO1, VLDLR, FHL2, MPC2, VEGFC, PCDH17, MEFV, ST3GAL6, MZT1, DYSF, DENND2C, RCVRN, RAB11FIP5, BTNL3, SCT, RECQL4, LUM, TTC27, PBK, VBP1, LSM5, ADGRL4, RHBDL3, APMAP, GDF1, LDB2, HMGN5, ARHGEF10L, A2M, CST7, RHD, COL21A1, SNRPD1, ACTN1, TSKU, GLDN, KNDC1, S100P, SKA3, CDH5, HBD, YAP1, HBZ, MFRP, SIGLEC9, VIT, LGMN, FGF14, FAM47E-STBD1, CXADR, CLCN6, MSRB1, DDR2, PDZRN3, AGFG2, PLK1, SPINT1, CHST1, GGT5, ASPA, SH2D4B, SYNDIG1, UPB1, FBLIM1, RPF2, SRPK1, CEACAM6, FLRT2, NCAPD2, XYLT2, CDC25C, CASS4, SAXO6, TRIM46, CIT, ZNF555, POGLUT3, BIRC5, CCNE2, RBP1, ACSM5, CCNB1, RCL1, DUSP26, GJB6, PGLYRP1, SLC4A8, LFNG, C7, IZUMO1, ABI3, SMIM10, NOSTRIN, CEACAM3, C16orf95, ITIH1, GBP1, CETN3, CLEC4G, PRTN3, APOC1, SIGLEC10, FAM107B, SPC24, CHI3L1, AKAP12, FUNDC1, SELE, RHAG, LAYN, CLC, LHFPL5, HTRA3, ECM2, CCNA2, RAI14, RUMY4, CDC45, ART4, HNRNPAB, EPB41L4B, EFS, COL23A1, TICRR, PTGER3, WFDC1, NGEF, ARHGEF15, GRHL1, ATP8A1, NMU, CD86, FABP4, DGKH, KLF1, LCN6, GP5, OAS3, OR6N1, RAB3C, ANKRD30B, RND3, COLEC12, HPDL, GRPR, NEBL, FAM178B, VAT1L, IQSEC1, C10orf67, CALR, SERPINB10, PLPPR3, NR4A2, SLC8A1, RRM2, CFAP46, IL17RE, DHX58, ORC1, KNSTRN, NOTCH2, GPX8, PRUNE2, CITED4, PAPPA, SLC34A1, P3H2, PTTG1, GYS2, CDH11, DPYSL3, GAD1, APLNR, TMEM108, BOLA3, PPP1R27, NEO1, PPEF1, HORMAD1, SLC7A8, TMEM37, UROD, ANLN, MCM4, DSCC1, NACC2, DEFA4, SLC7A2, NECTIN1, ERI1, COL4A1, PTPN6, SOX6, CORO2A, CCPG1, CD200R1, BGN, ATP1B2, CMAS, DTYMK, KCNA5, NAGK, CCNE1, NRROS, FAR2, OCSTAMP, BUB1B, MKI67, MICALL2, PSMB5, ANO10, TTYH2, GPD2, RAB3IL1, VRK1, OAS1, NDFIP2, GXYLT2, NGFR, NBPF19, SLC16A10, SCIMP, REEP1, NR2F1, ASF1B, STEAP3, KRT23, SEMA6D, KPNA2, SUSD3, ALDH1A2, FKBP9, CD300E, STRIP2, DEFA5, MCF2L, C14orf180, GLCE, GLB1L2, CLEC11A, KIF26A, HLA-DQA2, MSRA, CENPA, TMEM52B, ITPKA, FAM174A, KLHDC8A, PKLR, PDE3A, COL1A1, PDLIM7, GADD45G, BCL6B, GBP2, LBR, LCN2, ITGB1BP1, TACC2, GNA14, IRF5, FAM89A, ELANE, OR56B1, ENTREP1, FSBP, TMEM92, IL18RAP, HBB, SLC6A8, HSPA4L, CD40LG, ANXA3, TRPS1, PTPRZ1, CEP55, SLC18A1, TGM3, CLEC4M, OR10Z1, SPATA31C1, PLIN4, CDO1, GCH1, KDR, PIGK, CLMP, FST, ANP32E, CPZ, F2RL3, FHDC1, LTBP1, CD276, CCDC125, AGPAT4, RUFY4, SFTPD, UGCG, PMCH, ISOC1, SULT4A1, CFI, CIMAP1B, RUFY3, FAT1, CHAC2, SLC6A1, SLC44A4, KIF15, SLC22A16, SCARA5, OMD, TGFBR3, SLC22A3, PLXNB3, TXN, STOM, SLC16A1, CYP4F3, FABP5, WDHD1, USP2, CROCC2, TAGLN, ANKRD18B, TLN2, GZMK, MXRA5, SLC24A4, SLC29A1, EPHB1, BRCA2, TMEM38A, TRIP13, DNA2, NR4A3, DNTT, EML1, GSKIP, GAA, CD59, LAMB1, RNASE3, RAD51AP1, DOK6, PMP22, KCNQ4, SEC14L4, AFAP1L1, ME1, DHCR7, MAP7D2, GALNT17, EPOR, TNC, RBP4, NAV2, TMEM47, LENG8, C9orf40, FAM111B, GPI, BGLAP, LILRB3, BASP1, FKBPL, EPHA2, TYRO3, PKP4, HS3ST2, ZWINT, MDGA1, DTL, WWTR1, APOE, SLC10A4, ATAD2, TWIST2, TBC1D12, HES5, GFRA1, EGFLAM, LNPK, RGS1, AZU1, DPF1, SLC25A48, GBE1, COL16A1, YEATS4, PTGES, FBXO43, HEMGN, PTGR1, CDK4, RUMY3, E2F1, TUBB, GZMA, CHAF1B, COL14A1, BCL2L15, WNT11, NXPE4, MCM6, CLEC4D, KIAA1217, EYA1, SLC2A14, CLIC3, KDELR3, AKTIP, GMNN, SLC38A5, ABCC9, FZD5, SPP1, RAB38, FGD2, MYD88, GCSAM, DENND2B, FOLR3, ZAR1, MORC1, RPS6KA2, ADAMTS17, MYRIP, CAMP, CD1B, KBTBD7, RUMY2, TOP2A, CDC25A, AIRE, COL1A2, CLCA2, SAPCD2, HSPA1A, APOL4, YBX2, E2F8, PRSS50, PLEK2, RFWD3, TTC21A, ZNF532, SELENOP, FABP3, PDGFA, C20orf203, POLA1, SRP9, EMCN, ADGRL2, SNX33, TMEM106C, MCM2, CHL1, TNS2, RAD51, SDC2, IFI44L, SIN3B, ID4, DNASE1L3, CASP5, GLRX5, FBLN5, RAB39A, PCOLCE2, AOC1, PRELP, ATAD5, PDGFRL, LCE5A, SHISA2, ZNRF3, MCM3, C16orf90, SLC46A2, CA4, FEN1, STBD1, DIPK2B, DCAF12, MCU, ALOX5AP, P2RX7, E2F2, LTBP2, SRL, DNAJB13, EMILIN2, ADGRE1, B4GALNT3, RRAGD, OR6K3, FKBP10, PRDM5, CCL8, HSP90AA1, MBOAT2, PTX3, TGFB1I1, OPALIN, FLT1, CDCA5, SLC2A3, BLVRB, PRIM1, ZNF367, LTF, LRRC15, CSF1R, ADGRG3, ARL6IP1, OR7A5, ALAS2, GABRR2, PHACTR3, ANGPTL2, ACKR5, NFIB, H2AX, C3orf52, RFLNB, INCENP, ROPN1L, DEPDC1B, ECM1, ARHGEF11, PLK4, CALHM2, AKR1C1, EPB42, B4GALT5, RPL39L, DLC1, NUDT16, AHSP, PCNA, NCAPG, PRRT4, KIF14, EBF3, LAMA4, MAP3K1, SIGLEC8, HASPIN, RNF182, CHIT1, SACK1D, E2F7, MMP25, BPI, MGST1, TCEAL9, PLPP4, ITGBL1, IGSF3, SLC35F1, CD300LG, SHANK2, AMOTL2, PRSS35, MAF, RAB27B, STAT2, KIF17, DNAAF3, SEMA3A, ADGRL3, BMP5, COL17A1, PTPRS, NUF2, ORM1, AREG, RNASE1, VENTX, NAIP, BICC1, ASPM, APOA2, SLC18A2, ACKR1, MGAM, RBL1, MYO6, GPR176, POLD1, TUBA1B, PELO, LRRTM4, CENPH, NAP1L5, FGD6, IQGAP3, ULK2, TEP1, ANKLE1, SPINK8, NCS1, ZFPM2, MYL4, CNTFR, TROAP, PPIC, ASAP2, YPEL2, MRO, AHNAK, TPX2, CCDC34, SMTN, PLVAP, PARVA, LYVE1, DNASE2, IGFBP4, SH2B2, EXOC3L2, CDKN2C, SPARCL1, PDGFRB, KAZN, ATP2C2, LIFR, PRSS23, EDNRB, LMNB1, KIF4B, NLRP1, APBB3, PTGDR, DAAM1, M1AP, RPA3, SSH2, TTC39A, EXOC3L4, MCM8, HHIP, TSPAN13, OTOA, C1S, CENPI, MRPL51, HMGB3, CXCL1, OR10A2, SLC24A3, CYP4F22, GABBR1, SPATA9, S100A9, GADD45A, ELF5, CCN2, RASA4B, MYBL2, TNFAIP2, TBC1D8, NTRK2, TACSTD2, PLD2, MNS1, FANCB, LOC102724971, C1QTNF5, HP, TMEM100, IBSP, SLC11A1, BUB1B-PAK6, CDC7, AOAH, VGLL3, ADARB2, PRC1, POLE2, C4orf46, KIF24, CAMKV, DHRS9, OLFM3, POLQ, MARK1, ORC6, SPATA6, DSN1, BFSP1, GINS2, CYRIA, TSPAN5, CDH1, TPD52L1, GABRA2, A4GALT, CFAP99, FOXC1, TNFRSF8, NPY, GZMH, GPR20, TCHH, CDH23, MKX, TNFAIP6, KIF2C, PLD1, MMRN1, S100A16, COL2A1, TNFRSF19, GYPC, CLEC4C, MELK, PLAT, MPEG1, KITLG, CYSTM1, ABCA8, RRM1, SERBP1, NOS1AP, MYCL, PIF1, SKA2, PLEK, AFF2, CTSG, AMPD3, GABRE, RGCC, ARHGAP10, KIF11, IFIT1B, SPSB4, CDKN3, PRR11, RAD54B, NKD2, RNASE2, GPR160, GSR, THY1, SPTA1, POLA2, FN3K, KCNT2, LY6G6D, UBE2C, GPR84, SLC25A15, SNN, SLCO2B1, HBA1, CTSE, TYMS, TRABD2B, OLR1, HLA-DMB, NEURL1, GJA1, SIDT2, RFC4, OIP5, MARVELD2, MIS18A, BMP2, UNC93B1, FBXO5, RBPMS2, RAMP2, FOXRED2, THBS3, THBS1, CD300C, MATN3, KIR3DL2, GAL, RTKN2, EPCAM, CA1, IRAG1, SLBP, CPNE2, DEPDC1, ORM2, KIF18B, UTF1, TUBG1, ARHGEF37, CDCA4, SUCNR1, SECTM1, PRRG3, ABCA13, GJA4, SNX7, ARHGAP31, IRS2, MAD2L1, IL15, SLPI, RYR2, ABHD17C, CD1D, KCNJ5, LILRB5, TSPO2, ISLR, HSPB1, MOCS1, BRIP1, DCLRE1B, IGF2, CDCA3, LRG1, CENPW, C11orf96, GSTM3, ESCO2, EMB, ARHGAP23, FANCI, REC8, NLRX1, ETV5, DNAJA1, OVOL1, SERTAD4, ADAM12, NFKBIE, DGKI, CNTNAP3B, GPR152, FGFR1, DUSP6, NEK2, TNFRSF10C, SLC4A1, PMP2, IFI30, CCDC150, CCNF, TGM5, OLIG1, CYTH4, CENPM, SHISA7, CDH15, FERMT2, GYS1, GPIHBP1, BMF, LRRC10B, HS3ST5, GTSE1, PGF, SPRYD7, KCNE4, INSC, CD244, UNG, SULT1C2, SLC7A1, DAW1, DUSP19, FEZ1, CEBPE, TTK, CLEC7A, PRG2, DNAH10, POU2F2, HMMR, SPATS2L, GYG1, ANKRD34B, SPI1, PLIN5, RHCE, AGTR1, SPTB, TIMP4, NME1, CARD10, MYO1G, DMXL2, LIMA1, P4HA2, GYPB, PKP2, ZCWPW1, HACD3, TICAM2, HSPA1B, SPAG5, CRH, NRP2, AOC3, HBG1, PARP14, B3GNT7, CHRDL1, SERPINB2, CDCA2, NPPC, U2AF1L4, CSF2RB, ADGRF5, NUAK1, DEFA3, ALDH1A3, MCEMP1, TMEM132C, TLR2, SIRAL2, SLC6A9, MANSC1, LMNB2, SMARCD3, UGP2, DLL4, PRRX1, TESC, THBS4, PDE4D, STAB2, CLMN, DHFR, PYGL, AGAP1, PIMREG, IRGQ, RFESD, TRHDE, CENPE, FNDC4, INHBA, KREMEN1, HMBS, EGFR, CPNE3, CASP1, PHLDB2, KIAA1671, C9orf72, TLR6, NUCKS1, TF, CENPO, CX3CR1, ADAMTSL4, MMRN2, CA8, CYP4F12, FAM151B, FMOD, QPCT, TONSL, AURKB, TEAD4, GPR4, SFXN1, APOB, IL1A, SLC1A1, TFF3, CD5L, MLNR, ARV1, PILRA, KAZALD1, SPAG4, RACGAP1, TK1, AXL, MS4A3, SKA1, IL4, PLEKHH2, CDKN1C, MX1, BMX, FCGR2C, LDHA, TRAIP, ADGRD1, CUX2, DIAPH3, BEST3, CSF1, TFDP1, SH3BP2, COL8A1, PRG3, MOSPD1, ASIC4, GPR78, FMO2, KEL, TSPAN7, EME1, CCDC68, PODN, KIRREL1, CCNA1, PAQR9, LPL, KRT13, CXCL3, FGFR3, CKAP5, CKS1B, ADAMTS2, EPX, TARM1, DAAM2, CDON, ARHGAP11A, POU4F1, HBM, PUS7, ANGPTL4, DLGAP5, FBLN1, GHR, SRGN, CRX, FBXO45, ERCC6L, USP1, SLC28A3, GATA1, PPP2R2C, VNN1, MAPK15, SLCO4C1, RASAL2, TM4SF18, RIMS3, PPARG, HMGB2, CCR4, CRACDL, PAQR5, LRRC71, CHST3, NET1, PCDH18, NNMT, ADH1B, SRCIN1, BRCA1, PRICKLE2, EEF1E1, NFASC, FCAR, MAP3K7CL, EPDR1, SMOC1, HROB, NRXN1, RSPO1, CTPS1, ALOX15, HYAL3, TIMELESS, CACNA2D4, SLC43A2, GRK3, CCDC158, SGO2, PLCH1, OGFR, TUSC1, UBE2T, ANOS1, SLC25A21, PXDC1, ABCG2, PECR, CKAP4, HIRIP3, ITGA6, HSPE1, LIN7A, CD24, TTLL6, GCA, FMO3, NUPR1, SHC2, LRRC4, TMEM176A, RELN, CYP46A1, HLA-DMA, SEMA3F, HBA2, ZNF695, RFC3, SSX2IP, CSRNP3, PTN, FZD4, DLL3, CD177, KLF5, CES4A, ESPL1, PTPRG, DCDC1, INCA1, FBXL7, MMP15, ST6GALNAC1, TJP1, HTR7, PGPEP1, TRPM6, POC1A, SLC17A3, NXF3, IL33, PLXNA4, RGL3, HS3ST3B1, BLM, MAMDC2, ATP13A4, KBTBD6, TNFSF11, MIER2, DAGLA, CLEC4F, MAOB, MMP27, THSD7B, CENPU, CLDN3, CCNB2, TNFRSF12A, TUBA1C, WDR49, TRIM22, C1orf226, DNMT3L, PLS1, SLC30A3, KIR2DS4, DNAH11, ZFHX3, CPOX, NAV3, DDAH1, ZP1, PCSK9, ERI2, C1QTNF1, DZIP1L, CR1L, CP, FAM13C, CHRNA2, NKG7, TNXB, PCMT1, CCL15, CENPQ, RLIG1, ANK1, ADAMTS9, IGLL1, CCL23, SOX9, PLPP3, IGFBP3, ANKRD18A, RPGRIP1, PGRMC2, SEZ6L, RAG1, GP1BA, TYMP, TEAD1, EFNB2, LRP11, ATP2C1, DNM3, TRIO, ENPP4, C10orf105, COL22A1, ITGAX, SLC22A23, PDGFB, GFI1, CHSY1, NTNG2, CREM, LCA5, CMTM2, CCL14, TRIM10, SYN2, FRZB, COL4A5, OR2AG1, MAP1LC3A, HTRA4, DHRS13, CEACAM1, RASIP1, ZWILCH, RASAL1, GCLM, RAB3B, PSRC1, NUSAP1, EMP2, NCAPH, MYOF, LIPM, IGFBP5, SPON1, CPLX1, CACNA2D1, SLC16A9, B4GALNT1, STOX2, TMEM54, CENPF, TTLL10, CIITA, SUZ12, ARHGAP27, RPIA, SDHAF3, FZD9, GINS4, WDR76, FECH, TMTC2, NUCB2, NDST3, MNX1, ZNF850, SPDL1, CDCA7L, VWF, RAMP3, KIF23, SIX2, OLFML2A, CPPED1, COL6A3, TRPV6, IGSF21, SLC25A10, NFKB2, IL33R, CENPK, KIFC1, BCAM, SEC14L3, BDNF, SAMD14, COL4A2, ITIH5, TLCD4, ADGRE2, ENPEP, PKMYT1, MTFR2, SLIT3, SPATC1, CCN4, HJURP, ZNF492, IFNG, XRCC2, GPR35, ZNF385A, SPA17, RAB27A, GGH, LPIN3, STMN1, SASS6, JCAD, HDGF, SVEP1, SLC2A4, ADAMTSL3, MCAM, SPC25, AURKA, LMCD1, GJA5, ARHGAP19, RPL3L, TCN1, UGT3A2, SLC7A7, HSPA2, NCAPG2, CLCN4, IRF9, LYPD2, LIN9, KCNK1, NBPF26, PROKR2, HSPH1, SRPK3, ESM1, PARPBP, CENPS, IL1R1, LILRA1, ZNF469, GNG12, PRDX2, RNASEH2A, HSPA8, SYTL4, SLC27A1, SLC1A3, LILRB1, CCDC152, CD300LD, TERT, SPSB1, TMEM176B
Column: 41598_2021_95224_MOESM2_ESM.xlsx-DEGs-Feature
Caption: human samples in total (3 healthy BM, 7 healthy PB, 6 SLE PB and **1**)  Supplementary Table 1

Paper: PMC8333421 (part 1 of 2)
